Source: Rummagene, which extracts columns of genes from supplementary tables. Genes are given as human symbols even where the study used another organism, and not in the table's order.

Genes (5): KCNJ2, SCN4A, CLCN1, KCNE3, CACNA1S
Column: AIAN-11-20.nxml--Gene
Caption: Different classifications of ion channels exist. **Table 1**  Classification of ion channelsSCN4ACLCN1CACNA1SKCNJ2KCNE3

Paper: PMC2781140
